Paper: PMC10278272
Source: Rummagene, which extracts columns of genes from supplementary tables. Genes are given as human symbols even where the study used another organism, and not in the table's order.

Column: 13046_2023_2702_MOESM1_ESM.pdf-0-Unnamed_0
Caption: patients, among which Cystic fibrosis transmembrane conductance regulator (CFTR), Tyrosine-protein kinase Fyn (FYN), and YOD**1**  Additional file 1: Table S1. TCF4 target genes survival and correlation analysis in colorectal cancer
Genes (26): EIF2B5, PARK7, AQP11, TCF4, FYN, MANF, ERP29, NCK2, ERP44, AGR2, GET4, PTPN2, CFTR, CREB3L3, INSIG2, PIK3R1, DNAJB14, CCND1, BRSK2, EIF4G1, NUPR1, DDX3X, RNF103, FBXO27, ELAVL4, COPS5

Column: 13046_2023_2702_MOESM1_ESM.pdf-1-RNF183
Genes (26): TMEM33, TRIM25, TMUB2, DDX3X, AGR2, SGTA, CCND1, AQP11, CFTR, SEL1L2, CREB3L3, SEL1L, EIF4G1, SESN2, DNAJB14, ELAVL4, TCF4, YOD1, SGTB, UBE2J1, BRSK2, UGGT1, ERP29, COPS5, EIF2B5, RNF186

Column: 13046_2023_2702_MOESM1_ESM.pdf-2-ERP44
Genes (26): SGTB, GET4, AGR2, PIK3R1, TRIM25, INSIG2, PARK7, NCK2, FYN, FBXO27, UGGT1, SESN2, TMUB2, SEL1L2, RNF103, SGTA, RNF186, MANF, UBE2J1, TCF4, YOD1, TMEM33, SEL1L, PTPN2, NUPR1, RNF183

Column: 13046_2023_2702_MOESM1_ESM.pdf-3-AQP11
Genes (28): RNF103, SEL1L, COPS5, GET4, MANF, FYN, PTPN2, ERP29, CREB3L3, SESN2, CCND1, RNF183, NUPR1, BRSK2, DNAJB14, FBXO27, DDX3X, RNF186, PIK3R1, CFTR, SEL1L2, ERP44, NCK2, ELAVL4, INSIG2, EIF2B5, PARK7, EIF4G1

Column: 13046_2023_2702_MOESM1_ESM.pdf-4-SGTA
Genes (7): SGTB, TMEM33, UGGT1, UBE2J1, TMUB2, TRIM25, YOD1
